Paper: PMC5530423
Gene lists read by software from the paper's tables and supplementary files (Rummagene). Names were converted to human gene symbols, whatever the organism studied; row order is not kept.

Column: supp_3.4.e166_Supplemental_Data.docx-0-r
Caption: Data Supplement
Genes (5): PCDH12, PDGFRB, XPR1, SLC20A2, PDGFB
